Paper: PMC10340344
Gene lists read by software from the paper's tables and supplementary files (Rummagene). Names were converted to human gene symbols, whatever the organism studied; row order is not kept.

Column: cancers-15-03527.pdf-0-Unnamed_0
Genes (12): CBL, KDR, KIT, MITF, MTAP, MYC, NF1, NRAS, PTEN, RAC1, RAD21, TP53
